Paper: PMC12664526
Gene lists read by software from the paper's tables and supplementary files (Rummagene). Names were converted to human gene symbols, whatever the organism studied; row order is not kept.

Column: CJP2-12-e70055-s001.pdf-0-ABL1
Genes (18): ARFRP1 AXIN1 BCL6 BTG1 CCND2 CDK12 CFTR CTNNA1 DICER1 EPHA2 ERCC1 EZH2 FANCI FGF14 FGFR4 GAB1 GNAQ HRAS

Column: CJP2-12-e70055-s001.pdf-0-ACVR1B
Genes (18): AMER1 ARID1A AXIN2 BCOR BTG2 CCND3 CDK4 CHD2 CTNNB1 DIS3 EPHA3 ERCC2 FANCL FGF19 FH GABRA6 GNAS HSD3B1

Column: CJP2-12-e70055-s001.pdf-0-AKT1
Genes (18): ABRAXAS1 ARID1B AXL BCORL1 BTK CCNE1 CDK6 CHEK1 CUL3 DNMT3A EPHA5 ERCC3 FANCM FGF23 FLCN GALNT12 GRIN2A ID3

Column: CJP2-12-e70055-s001.pdf-0-AKT2
Genes (18): ARID2 B2M BLM CD22 CDK8 CHEK2 CUL4A DOT1L EMSY EPHA6 ERCC4 FAS FGF3 FLT1 GATA3 GRM3 IDH1 TENT5C

Column: CJP2-12-e70055-s001.pdf-0-AKT3
Genes (18): ASXL1 BACH1 BMPR1A CALR CD274 CDKN1A CIC CXCR4 EED EPHB1 ERCC5 FANCA FAT1 FGF4 FLT3 GATA4 GSK3B IDH2

Column: CJP2-12-e70055-s001.pdf-0-ALK
Genes (18): ATM BAP1 BRAF CARD11 CD70 CDKN1B CREBBP CYLD EGFR EPHB4 ERG FANCC FAT2 FGF6 FLT4 GATA6 HDAC1 IFNG

Column: CJP2-12-e70055-s001.pdf-0-ALOX12B
Genes (18): ATR BARD1 BRCA1 CASP8 CD79A CDKN2A CRKL CYP17A1 EIF1AX EPHB6 ERRFI1 FANCD2 FAT3 FGF7 FOXA1 GEN1 HDAC2 IFNGR1

Column: CJP2-12-e70055-s001.pdf-0-APC
Genes (18): ATRX BCL2 BRCA2 CBFB CD79B CDKN2B CSF1R DAXX EP300 ERBB2 ESR1 FANCE FBXW7 FGFR1 FOXL2 GID4 HGF IGF1R

Column: CJP2-12-e70055-s001.pdf-0-AR
Genes (18): AURKA BCL2L1 BRD4 CBL CDC73 CDKN2C CSF3R DDR1 EPAS1 ERBB3 EXT1 FANCF FGF10 FGFR2 FOXP1 GNA11 HNF1A IKBKE

Column: CJP2-12-e70055-s001.pdf-0-ARAF
Genes (18): AURKB BCL2L2 BRIP1 CCND1 CDH1 CEBPA CTCF DDR2 EPCAM ERBB4 EXT2 FANCG FGF12 FGFR3 FUBP1 GNA13 HOXB13 IKZF1

Column: CJP2-12-e70055-s001.pdf-1-IL7R
Genes (20): KDM5C LYN MCL1 MLH1 MSH6 NBN NPM1 PDGFRB PIM1 PRDM1 PRKN QKI RAF1 RICTOR RSPO3 SF3B1 SOCS1 STAT3 TERT TP53

Column: CJP2-12-e70055-s001.pdf-1-INPP4B
Genes (20): KDM6A MAF MDM2 MLH3 MST1R NCOR1 NRAS PARP1 PDK1 PMS1 PRKAR1A RAC1 RARA RINT1 RUNX1 SGK1 SOX2 STAT4 TET2 TSC1

Column: CJP2-12-e70055-s001.pdf-1-IRF2
Genes (20): KDR KMT2A MAP2K1 MDM4 MTAP NF1 NSD1 PARP2 PIK3C2B PMS2 PRKCI RAD21 RB1 RNF43 SDHA SLX4 SOX9 STK11 TGFBR2 TSC2

Column: CJP2-12-e70055-s001.pdf-1-IRF4
Genes (19): KEAP1 MAP2K2 MED12 MTOR NF2 NT5C2 PARP3 PIK3C2G POLD1 PRSS1 RAD50 RBM10 ROS1 SDHAF2 SMAD2 SPEN SUFU TIPARP TSHR

Column: CJP2-12-e70055-s001.pdf-1-IRS2
Genes (20): KEL KMT2C MAP2K4 MEF2B MUTYH NFE2L2 NTHL1 PAX5 PIK3CA POLE PTCH1 RAD51 RECQL RPA1 SDHB SMAD3 SPINK1 SYK TMEM127 TYRO3

Column: CJP2-12-e70055-s001.pdf-1-JAK1
Genes (20): KIT MAP3K1 MEN1 MPL MYB NFKBIA NTRK1 PBRM1 PIK3CB POT1 PTCH2 RAD51B RECQL4 RPL22 SDHC SMAD4 SPOP TACSTD2 TMPRSS2 U2AF1

Column: CJP2-12-e70055-s001.pdf-1-JAK2
Genes (20): KLHL6 MAP3K13 MERTK MRE11 MYC NKX2-1 NTRK2 PCK1 PIK3CD PPARG PTEN RAD51C REL RPS20 SDHD SMARCA4 SPTA1 TBX3 TNFAIP3 VEGFA

Column: CJP2-12-e70055-s001.pdf-1-JAK3
Genes (20): KRAS MAPK1 MET MS4A1 MYCL NOTCH1 NTRK3 PDCD1 PIK3CG PPM1D PTPN11 RAD51D RELA RPTOR SERPINB3 SMARCB1 SRC TCF7L2 TNFRSF14 VHL

Column: CJP2-12-e70055-s001.pdf-1-JUN
Genes (20): LRP1B MAX MITF MSH2 MYCN NOTCH2 NSD2 P2RY8 PDCD1LG2 PIK3R1 PPP2R1A PTPRD RAD52 RET RREB1 SERPINB4 SMO SRSF2 TEK TOP1

Column: CJP2-12-e70055-s001.pdf-1-KDM5A
Genes (19): LTK MC1R MKNK1 MSH3 MYD88 NOTCH3 NSD3 PALB2 PDGFRA PIK3R2 PPP2R2A PTPRO RAD54L RHOA RSPO2 SETD2 SNCAIP STAG2 TOP2A

Column: CJP2-12-e70055-s001.pdf-2-Unnamed_0
Genes (18): ABL2 ADCY1 ANKRD30A ARID5B ATP2B3 BCL3 BRWD1 CADM2 CCT3 CHD1 CLP1 COL5A2 CSMD3 EZR MYC NUTM1 RAF1 TMPRSS2

Column: CJP2-12-e70055-s001.pdf-2-Unnamed_1
Genes (18): ACACA AFF2 ANKRD30B ARNT BAZ2B BCL9 BUB1 CAMTA1 CCT5 CHD4 CLDN18 CNOT3 COL5A3 CSNK1A1 FGFR1 MYCL RET TPM3

Column: CJP2-12-e70055-s001.pdf-2-Unnamed_2
Genes (18): ACIN1 AFF3 APEX1 ASCL4 BBC3 BCR CASP1 CD33 CD74 CHD6 CNOT4 COPS2 CSNK1G3 FGFR2 KNSTRN NCOA4 RELA YAP1

Column: CJP2-12-e70055-s001.pdf-2-Unnamed_3
Genes (17): ACTB AHNAK APOBEC3B ASH1L BBS9 BIRC3 CASQ2 CD5L CHD8 CNTN1 CPS1 CTLA4 EGFR FGFR3 NOTCH2 NUTM1 ROS1

Column: CJP2-12-e70055-s001.pdf-3-CTNNA2
Genes (20): CYP3A4 DNAH6 E2F3 ELAC2 EPHA7 EWSR1 FCGR1A FNDC4 GATA1 GPC3 H2AC6 H3-5 H3C3 HLA-C HOXD11 IGF2 IMPG1 ITSN1 KRTAP5-5 LRP2

Column: CJP2-12-e70055-s001.pdf-3-CTNND1
Genes (20): ADGRA2 DCC DNAJB1 EBF1 ELF1 EPHB2 EZR FCGR2A FOXA2 GATA2 H2AC11 H3C4 HCLS1 HLF HOXD13 IGF2R ING1 KALRN L3MBTL1 LRP4

Column: CJP2-12-e70055-s001.pdf-3-CUX1
Genes (20): DDX3X DNM2 ECT2L ELF3 EPOR F8 FCGR2B FOXO1 GFRAL GPS2 H2AC16 H3C7 HCN1 HMCN1 HSP90AA1 IGLL5 INHBA KAT6A LAMA2 LRP5

Column: CJP2-12-e70055-s001.pdf-3-CYBA
Genes (20): DDX5 DNMT3B EEF1A1 ELMO1 EPPK1 FAM131B FCGR3A FOXQ1 GIGYF1 GPX1 H2AC17 H3C8 HDAC4 HNF1B HSP90AB1 IKZF2 INPP4A KAT6B LATS1 LRP6

Column: CJP2-12-e70055-s001.pdf-3-CYP19A1
Genes (19): DEK DOCK2 EGR3 EME2 EPS15 FAM135B FCRL4 FRMPD4 GKN2 GRB7 H3C10 HDAC9 HNRNPDL HSPA8 IKZF3 INPPL1 KCNJ5 LATS2 LRRC7

Column: CJP2-12-e70055-s001.pdf-3-CYP1A1
Genes (19): COL26A1 DHX35 DPYD EIF2AK3 ESR2 FLG FUS GLB1L3 GSTM5 H2BC5 H3C11 HECW1 HOXA11 HSPD1 IL10 INSR KCNQ2 LCP1 LRRK2

Column: CJP2-12-e70055-s001.pdf-3-CYP1B1
Genes (20): AGO3 BRINP3 DHX9 DRGX EML4 ETS1 FLI1 FXR1 GLI1 GSTP1 H2BC11 H4C9 HEY1 HOXA13 HSPH1 IL1RAPL1 IRF6 KDM2B LEF1 LZTS1

Column: CJP2-12-e70055-s001.pdf-3-CYP2A13
Genes (20): CILK1 DIS3L2 DTX1 EIF3A EPC1 ETV1 FAP FLNC FZD1 GLI2 GUSB H1-2 H2BC12 H3-4 HOXA3 IL21R IRS1 KIF5B LIFR MAD1L1

Column: CJP2-12-e70055-s001.pdf-3-CYP2C8
Genes (20): ADGRL2 DLC1 DUSP22 EIF4A2 EPHA1 ETV5 FASLG FMN2 G3BP2 GLI3 H1-3 H2BC17 H3-3A HLA-A HOXA9 IFITM3 IL6 ITGB3 KLF4 MAGI2

Column: CJP2-12-e70055-s001.pdf-3-CYP2D6
Genes (20): DMD DYSF EIF4G3 EPHA4 ETV6 FAT4 FN1 GAB2 GNG2 H1-4 H3-3B H3C2 HLA-B HOXC13 IGF1 IL6ST ITK KLK1 LPP MAML2

Column: CJP2-12-e70055-s001.pdf-4-MAML3
Genes (19): MTHFR NCOA3 NOTCH4 NUP210 OR5L2 PAX3 PGR PLK1 PREX2 PSMB5 RAC2 RHOT1 RUNX1T1 SEMA6A SLC16A1 SMARCE1 SRD5A2 TAF1 TCF4

Column: CJP2-12-e70055-s001.pdf-4-MAPK3
Genes (20): MLLT3 MTRR NCOA4 NQO1 NUP93 OR6F1 PAX7 PHF6 PLXNA1 PRF1 PTGS1 RAD54B RIT1 RUNX2 SERPINA7 SLC1A2 SMC1B SRGAP3 TAF15 TCL1A

Column: CJP2-12-e70055-s001.pdf-4-MCC
Genes (20): MMP11 MYH11 NCOR2 NR1I2 NUP98 P4HB PC PIK3C2A PLXNB2 PRKAA1 PTGS2 RANBP2 RNASEL RXRA SETBP1 SLC22A16 SNTG1 SRSF7 TAF1L TEC

Column: CJP2-12-e70055-s001.pdf-4-MDC1
Genes (20): MMP2 MYH14 NCSTN NR2F2 OBSCN PABPC1 PCDH18 PIK3C3 PNRC1 PRKCB PTPN2 RASGRP1 ROBO1 RYR1 SETDB1 SLC22A2 SNX29 STAG1 TAL1 TENM3

Column: CJP2-12-e70055-s001.pdf-4-MECOM
Genes (20): MN1 MYH9 NDUFA13 NR4A2 OMD PABPC3 PCSK6 PKD1L2 POLQ PRKDC PTPRB RBL1 ROBO2 RYR2 SF1 SLC22A3 SOD2 STAT1 TBL1XR1 TET1

Column: CJP2-12-e70055-s001.pdf-4-MEF2C
Genes (20): MNDA MYO3A NFATC4 NRG1 OPCML PAG1 PCSK7 PKHD1 POM121 PRRX1 PTPRK RELN ROBO3 SBDS SGCZ SLC34A2 SOS1 SUCLG1 TBX15 TFDP1

Column: CJP2-12-e70055-s001.pdf-4-MGA
Genes (20): MNX1 MYOD1 NFE2L3 NRP2 OR11G2 PAK1 PDE4DIP PLAG1 POM121L12 PRX PTPRS RFC1 ROCK1 SCUBE2 SH2B3 SLCO1B3 SOX10 SULT1A1 TBX22 TFE3

Column: CJP2-12-e70055-s001.pdf-4-MIB1
Genes (20): ELOC MSH4 NAP1L1 NKX3-1 NRXN1 OR2T4 PAK3 PDGFB PLCB1 PPP1R17 PSG2 PTPRT RGS3 RPGR SDC4 SH3PXD2A SLIT1 SOX17 SVEP1 TGFBR1

Column: CJP2-12-e70055-s001.pdf-4-MIOS
Genes (20): MSN NAV3 NLRC3 NTM OR4A15 PAK5 PDILT PLCG1 PPP6C PSIP1 PTPRU RHEB RPS6KB1 SEMA3A SI SLIT2 SPRR3 SYNCRIP TCF12 THBS2

Column: CJP2-12-e70055-s001.pdf-4-MKL1
Genes (20): MSR1 NCAM2 NOS3 NUMA1 OR4C6 PASK PER1 PLCG2 PRDM16 PSMB1 RAB35 RHOH RPS6KB2 SEMA3E SIN3A SMARCD1 SPSB4 SYNE1 TCF3 TJP1

Column: CJP2-12-e70055-s001.pdf-5-TLL2
Genes (6): TPR TUBA3C UPF3B WNK1 ZBTB16 ZNF804B

Column: CJP2-12-e70055-s001.pdf-5-TLR4
Genes (5): TRAF2 TUBB3 USH2A WNT5A ZC3H11A

Column: CJP2-12-e70055-s001.pdf-5-TLX3
Genes (5): TRAF7 TUSC3 USP6 WSCD2 ZFHX3

Column: CJP2-12-e70055-s001.pdf-5-TMEM132D
Genes (5): TRIM58 TXNIP USP8 WWOX ZFP36L1

Column: CJP2-12-e70055-s001.pdf-5-TNFSF11
Genes (5): TRIO TYMS VEZF1 WWP1 ZFP36L2

Column: CJP2-12-e70055-s001.pdf-5-TNN
Genes (5): TRPC5 TYR VIM WWP2 ZFPM2

Column: CJP2-12-e70055-s001.pdf-5-TP53BP1
Genes (5): TRRAP UBE2D2 VTCN1 XPC ZIC3

Column: CJP2-12-e70055-s001.pdf-5-TP63
Genes (5): TSHZ2 UBR5 WASF3 XRCC1 ZNF521

Column: CJP2-12-e70055-s001.pdf-5-TP73
Genes (5): TSHZ3 UGT1A1 WDTC1 XRCC3 ZNF638

Column: CJP2-12-e70055-s001.pdf-5-TPM3
Genes (5): TTF1 UMPS WIPF1 YAP1 ZNF750

Column: CJP2-12-e70055-s001.pdf-6-ABI1
Genes (19): AFF4 ALK ASPSCR1 BCL10 BIRC3 CAMTA1 CCER1 CDH11 CIC COX6C DDX5 EIF3K EPS15 ETV4 FGFR2 FLT3 GAB1 GNAS MIA2

Column: CJP2-12-e70055-s001.pdf-6-ABL1
Genes (20): AGK ANK3 ASXL1 BCL11A BRAF CANT1 CCNB1IP1 CDK4 CIITA CREB1 CTLA4 DDX6 EIF4A2 ERBB2 ETV5 FBXL18 FGFR3 FN1 GAB2 GOLGA5

Column: CJP2-12-e70055-s001.pdf-6-ABL2
Genes (20): AGPAT5 AP3B1 ATF1 BCL11B BRCA1 CARD11 CCNB3 CDK6 CLCN6 CREB3L1 CTNNB1 DEK ELF4 ERBB4 ETV6 FBXO38 FGFR4 FNBP1 GABBR2 GOPC

Column: CJP2-12-e70055-s001.pdf-6-ACBD6
Genes (20): AGTRAP ARAF ATG4C BCL2 BRCA2 CARS1 CCND1 CDX1 CLP1 CREB3L2 CUTA DNAJB1 ELK4 ERC1 EWSR1 FCGR2B FHDC1 FOSB GAS7 GPBP1L1

Column: CJP2-12-e70055-s001.pdf-6-ACLY
Genes (20): ACKR3 AKAP13 ARFIP1 ATG5 BCL3 BRD1 CCND2 CDX2 CLRN3 CREBBP DUSP22 ELL ERG EZH2 FCHSD1 FHIT FOXO1 GEMIN2 GPHN KNL1

Column: CJP2-12-e70055-s001.pdf-6-ACSL3
Genes (20): AKAP9 ARHGAP26 ATIC BCL6 BRD3 CBFA2T3 CCND3 CHCHD7 CLTC CRLF2 DUX4 ELN ERO1A EZHIP EZR FCRL4 FIP1L1 FOXO3 GLI1 GREB1

Column: CJP2-12-e70055-s001.pdf-6-ACSL6
Genes (20): AKT1 ARHGEF12 ATP8B2 BCL7A BRD4 CBFB CCNY CHD1 CLTCL1 CRTC1 CYP39A1 EBF1 EML4 ESR1 FAM114A2 FERMT2 FKBP15 FOXO4 GLIS2 GRHL2

Column: CJP2-12-e70055-s001.pdf-6-ACTB
Genes (20): AKT2 ARID1A AXL BCL9 BTG1 CBL CD274 CHIC2 CNBP CRTC3 DAZL EGFR EP300 ESRP1 FAM131B FEV FLI1 FOXP1 GMDS GTF2IRD1

Column: CJP2-12-e70055-s001.pdf-6-AFF1
Genes (19): AKT3 ARNT BAIAP2L1 BCOR CCDC170 CD28 CHN1 CNTRL CSF1 DDIT3 EHF EPC1 ETS1 FGFR1 FSTL3 GMPS HAS2 NUTM1 NUTM2A

Column: CJP2-12-e70055-s001.pdf-6-AFF3
Genes (20): ALDH2 ASIC2 BBS9 BCR CCDC6 CD74 CEP43 CHRM1 COL1A1 CSF1R DDX10 EIF3E EPOR ETV1 FLT1 FUS GNAI1 HERPUD1 NUTM2B WDCP

Column: CJP2-12-e70055-s001.pdf-7-HEY1
Genes (22): HOXA13 IGF2BP3 IL6R KAT6A KRAS LPP MAML2 MAML3 MLLT1 MSI2 NAB2 NFATC1 NOTCH3 NUMBL PATZ1 PDE8B PIM1 PLPP3 PRKCE RAF1 RELA RPN1

Column: CJP2-12-e70055-s001.pdf-7-HIP1
Genes (21): HOXA3 IGH INTS4 KAT6B KTN1 LRIG3 MAP2K2 MEAF6 MLLT10 MSN NACA NFATC2 NPM1 NUP107 PAX3 PDGFB PKD1L1 PPARG PRRX1 RALGDS RET

Column: CJP2-12-e70055-s001.pdf-7-HIST1H4I
Genes (22): HOXA9 IGK IRF2BP2 KDM5A LASP1 LTK MAP3K3 MECOM MLLT11 MTCP1 NACC2 NFIA NR4A3 NUP214 PAX5 PDGFRA PKN1 PPFIBP1 PSIP1 RANBP17 RGS22 RPS6KB1

Column: CJP2-12-e70055-s001.pdf-7-HLF
Genes (21): HOXC11 IGL IRF4 KDR LCK LTV1 MAST1 MET MLLT3 MUC1 NFIB NRG1 NUP98 PAX7 PDGFRB PLA2R1 PPP1CB PTBP3 RANBP2 RHOH RRP15

Column: CJP2-12-e70055-s001.pdf-7-HMGA1
Genes (22): AFDN HOXC13 IKZF1 ITK KDSR LCP1 LYL1 MAST2 MYB NCKIPSD NFIX NSD1 OFD1 OGA PAX8 PER1 PLAG1 PRCC PTCH1 RAP1GDS1 RMI2 RSPO2

Column: CJP2-12-e70055-s001.pdf-7-HMGA2
Genes (22): HOXD11 IKZF2 ITPR2 KIAA1549 LGR5 LYN MBOAT2 MITF MLLT6 MYC NCOA1 NFKB2 NTN1 OLIG2 PBX1 PGR PLXND1 PRDM16 PTK7 RARA RNF130 RSPO3

Column: CJP2-12-e70055-s001.pdf-7-HMGN2P46
Genes (21): HOXD13 IKZF3 JAK1 KIF5B LHFPL6 MACF1 MBTD1 MN1 MRTFA MYCL NCOA2 NIN NTRK1 OMD PCM1 PHF1 PML PRKACA PTPRK RBM14 RNF213

Column: CJP2-12-e70055-s001.pdf-7-HN1
Genes (22): HSP90AA1 IL2 JAK2 KIT LIFR MAF MCPH1 MKRN1 MNX1 MYD88 NCOA3 NKAIN2 NTRK2 P2RY8 PCSK7 PICALM POR PRKAR2A QKI RBM15 RNF216 RUNX1

Column: CJP2-12-e70055-s001.pdf-7-HOOK3
Genes (22): HSP90AB1 IL21R JAK3 KLC1 LMO1 MAFB MDM2 MLF1 MRC2 MYH11 NDRG1 NOTCH1 NTRK3 PACS1 PDCD1LG2 PIK3CA POU2AF1 PRKCA RABEP1 RBMS1 ROS1 RUNX1T1

Column: CJP2-12-e70055-s001.pdf-7-HOXA11
Genes (21): HSPA8 IL3 JAZF1 KLK2 KMT2A LMO2 MALT1 MSH2 MYH9 NF1 NOTCH2 NUMA1 PAFAH1B2 PDE4DIP PIK3CD POU5F1 PRKCB RAD51B RBPMS RPL22 RUNX2

Column: CJP2-12-e70055-s001.pdf-8-SDC4
Genes (11): SH3GL1 SP3 SSX1 SVOPL TAL2 TECTA TLX1 TPM4 UBE2L3 WT1 ZNF384

Column: CJP2-12-e70055-s001.pdf-8-SEC16A
Genes (11): SLC1A2 SPECC1 SSX2 SYCP1 TBCEL TERT TLX3 TPR USH1G WWTR1 ZNF444

Column: CJP2-12-e70055-s001.pdf-8-SEC31A
Genes (11): SLC22A1 SPECC1L SSX4 SYK TBL1XR1 TET1 TMCC1 TRIM24 USP6 XPO1 ZNF521

Column: CJP2-12-e70055-s001.pdf-8-SEPT5
Genes (11): SLC26A6 SQSTM1 STAT5B TACC1 TCEA1 TFE3 TMPRSS2 TRIM27 VAV1 YAP1 ZNF700

Column: CJP2-12-e70055-s001.pdf-8-SEPT6
Genes (11): SLC34A2 SRGAP3 STAT6 TACC2 TCF12 TFEB TNFRSF11A TRIM33 VCL YPEL5 ZNF703

Column: CJP2-12-e70055-s001.pdf-8-SEPT8
Genes (10): SLC45A3 SRSF3 STIL TACC3 TCF3 TFG TNFRSF17 TRIP11 VGLL2 YWHAE

Column: CJP2-12-e70055-s001.pdf-8-SEPT9
Genes (9): SMARCA5 SS18 TADA2A TCF7L2 TFPT TOP1 TRPS1 VTI1A YY1

Column: CJP2-12-e70055-s001.pdf-8-SET
Genes (10): NSD2 SMO SS18L1 STRN TAF15 TCL1A TFRC TP53 TTL ZBTB16

Column: CJP2-12-e70055-s001.pdf-8-SETBP1
Genes (9): NSD3 SND1 SSBP2 SUSD1 TAF3 TG TP63 TYK2 ZC3H7B

Column: CJP2-12-e70055-s001.pdf-8-SFPQ
Genes (10): SNX29 SSH2 SUZ12 TAL1 TEC THADA TPM3 UACA WIF1 ZMYM2
